Source: Rummagene, which extracts columns of genes from supplementary tables. Genes are given as human symbols even where the study used another organism, and not in the table's order.

Genes (362): SLX4, KLK3, GJB2, ATP6V1E1, IQSEC3, ZDHHC5, MEGF11, EPHB4, SAYSD1, LMO7, LAX1, DYNC1H1, FAM234A, NPIPA5, ALCAM, TMEM63A, DDX27, DDX50, DPYD, POTEJ, RGPD3, OR8B8, VWF, MICA, APPL1, MTOR, UBE2D4, STON2, FOXJ1, CREBZF, C19orf12, OR2B6, EOMES, MROH2B, BTLA, MAN2A1, PCLO, MYCBP, ALDH3B2, COL6A3, OBSCN, EME2, RASSF9, SORD, ENDOG, KANSL1L, PPP1R13L, PRR23A, KIAA1217, LILRB3, POM121L12, MGA, CLTCL1, ZNF366, SULT1C2, ATOSA, SRFBP1, PROCA1, TSPAN11, TAB3, BUD13, OR6B2, FTL, MAP1S, FAM120B, PDE4DIP, DCANP1, RSPH6A, ZNF589, CEP295, SULT2B1, TAS1R2, SLC7A14, FASTK, SDK2, CFAP43, HUS1B, CYP2C18, ZBTB37, OR4N4, FUT6, VCL, ALDH5A1, PTPRD, UBAP2, CYP2C19, DNAJC18, ERMP1, SEMA7A, NOX3, SYDE2, BCKDHA, ACAN, P2RX7, ARHGEF28, ZBTB41, ACSL5, PER2, KRT33A, HTR2A, ACTN2, MEX3D, UBXN11, CNGB3, PELP1, NPIPB5, CGREF1, PCNX2, ITGA11, RBMXL3, ZDHHC11, ZNF134, GOLGA8H, AGXT2, SPPL2C, CCDC180, POM121, PRODH, BIN1, EMC7, LCN12, RTN4RL1, TLR5, ESPN, NCAN, STAT2, OR4A5, MFSD6L, OR2T33, LRFN1, PRH2, EHBP1L1, MRPL16, HYDIN, MEIS1, MSH3, EPPK1, PIK3CD, SPATA21, ALOX15B, NLRC3, PGLYRP3, C2orf15, FAT4, MSANTD4, GALNT14, HRNR, VPS13A, CCDC74B, POTEG, ESX1, MAGI2, TUBB8, CYP2B6, AGXT, ZFP64, ZUP1, MCC, SERPINA10, PTPRN2, ST6GAL2, TTN, ZSCAN20, LRIT1, NBPF3, ZNF569, LAMA3, ROS1, VPS53, SPTA1, ACAP1, NDST4, HMCN1, MEP1A, RNF151, PTPRZ1, HOXC8, PRB3, STXBP5L, PPFIBP1, CPEB3, ZNF658, ARHGAP21, QRICH2, MLH1, GATA6, C7, ATP10B, SEC14L3, HLA-A, SPATA3, FHAD1, MLYCD, GALC, KRTAP5-8, SOX14, BICD2, ARL16, CGRRF1, USP44, NHSL1, MCF2L2, KIRREL2, RALGAPA2, HBS1L, SLCO4C1, XRCC4, OR5AK2, ZNF687, AHNAK2, TMT1A, BRAP, DISP1, ZC3H4, TRIM6, FGL1, FCGRT, ARAP1, TRPC4AP, KRTAP4-12, IL15RA, FSIP2, ANGEL2, PSD3, XIRP2, ARID5B, MAN2B1, TMPRSS13, CCDC33, ATP8B3, ATP1A4, OGFR, STARD9, VPS13C, FOCAD, CEL, RTF1, IQGAP2, HLA-DQA2, SLC18A1, TLR6, PLCD4, HPR, FNDC1, AKAP9, NEDD4, SVEP1, KLHL32, MYH8, GOLGA8J, OTUD7A, F5, ACO1, ABCA7, HERC6, DHODH, EQTN, COL24A1, SNAP47, PZP, TRIM5, ADAMTS17, HIF1A, CENPF, NUP205, NMRAL1, KRT7, KL, STK11, PHLDB3, GNAT1, COL18A1, PRAMEF4, SYCP2L, DNAH1, PRB4, APOF, MAP1B, TMPRSS2, PCDHAC1, EEF2K, FANCA, DCST2, SREBF2, HSD17B7, MAMDC4, MICAL2, CLSPN, MECOM, DMXL1, FAM174B, NPEPPS, RAMP3, TMEM247, HERC2, OR7E24, DPYS, MAP3K7CL, EFNA5, BAZ2A, CFAP410, WNK1, SRRM5, PRR14L, DNAH6, WASHC2C, C1QTNF9, PCDHB7, RP1, HLTF, PTX4, DYSF, PLEKHG1, ADH7, CCDC28A, A2ML1, ATL2, ZNF567, ACVRL1, SLIT3, RASAL3, SCN10A, OR2C1, VSIG10, ZGRF1, ACSM5, DNAH5, LAMA1, OR1L3, ZNF439, LETM2, EFEMP1, TP53RK, GATB, ACIN1, ABRA, MPP3, MTMR6, SH3BP4, PPIAL4G, MUC6, MANSC1, PTGER2, OR51B2, TNXB, OR5D18, ZC3H7A, MYO10, MUC21, THNSL1, CRYBB2, LPA, EHD3, DOK5, OR51F2, PCDHGB5, SMPD1, PEX6, CRACDL, ZMYND10, SLC35F1, FBN2
Column: can-22-2224_table_s8_suppst8.xlsx-RCC103_somatic_snv_annovar_hg19-GeneName
Caption: SNV was detected by whole-exome sequencing of 19 ccRCC samples  Click here for additional data file

Genes (397): SIK1, LPCAT2, SLC38A10, INSYN2B, VWA8, NUP153, WDR81, TEX14, KL, AXDND1, CRB1, ZFYVE19, IVL, OR10W1, SHCBP1, NF1, SCAPER, OR5I1, CATSPER2, KIF16B, ZNF559, SP2, OR5H6, KRTAP4-3, FAT3, TAS1R2, OR4L1, PRDM7, APLP1, ZFHX2, OBSCN, OR52D1, ALAD, GSTO1, FBN2, OXCT2, CAPN10, LIMCH1, SULT1C4, PRR5L, PIK3R2, MUC17, ITGA2, MYLK2, SRGAP3, MTSS2, SFXN2, FLG, GOLGA8B, TINF2, ZNF646, IGHMBP2, SEMA6A, PKD1L2, CDH13, PYCR1, CCDC54, RGPD3, SMAD1, ZNF763, PRB3, PALLD, TRIM72, CHD6, SPATA31A6, GRIN3A, ROPN1B, GABRR1, PROKR2, RHOT2, LRRC8C, PTPN7, MYH8, RFWD3, RNF151, FAM120B, KISS1, LOXL4, TMPRSS9, PER3, PLIN1, ABCA13, GALC, SPEG, DLEC1, PCDHA1, CCDC122, PSG8, D2HGDH, TMEM102, GLT8D1, HMGB4, SERPIND1, ZNG1A, FAT4, NPIPB6, TGM7, SCAF1, NR3C1, FUT2, FNIP2, AHNAK2, OR4N2, NAXD, EHMT1, SCARA3, ATP6V1G1, GLP1R, MYL7, UBXN11, LALBA, ZNF793, PRKCA, MKI67, SHARPIN, KRTAP4-6, KIF19, ALPG, OR5D14, IGFN1, BPIFB6, PRMT3, ALG3, FARP2, ITGAE, CLTCL1, TPTE2, RYR2, KLF5, RASSF10, PTPRN2, TDG, ELMO3, ARHGAP24, GBF1, NUMA1, ONECUT1, PKN3, SLC1A5, FBXL12, P2RY10, CDC25B, RTN2, LMNB2, NCKAP1L, DNAH17, SPARCL1, RAD23A, NDST3, MPEG1, SH2D3A, ANO4, ARFGAP1, ZNF257, PTPRQ, RADIL, KIRREL2, OR5F1, KNOP1, RSPH14, CARD14, MSH3, SAMD9L, KIAA1217, ANKRD10, SBK2, PPIAL4G, OR5L1, TRIML1, STARD9, DNAAF8, DNAI7, PRAMEF1, CAMTA1, USP43, RPP30, EMB, CRYBB2, CMYA5, FCRL3, RTL10, PRLR, OR51G1, FCGBP, PHLDB3, THSD4, PKD2, PCDHA4, POMGNT1, RIPOR2, ACTN2, GPR151, UTRN, TMEM64, DCBLD2, PPRC1, MAGEL2, TRPC4AP, DYNAP, TP53TG5, LCN9, PCDHB14, CASQ2, P3H2, TAS2R16, ZFAT, DNAH9, RHBDF2, KIAA0232, MAB21L4, SYNE2, ABCG8, GOLGA8J, FHL3, NEURL4, CGREF1, ANKRD36B, CLEC18C, OBSL1, USP31, PRSS38, TNFSF15, PCDHA7, SLC12A6, ETFA, TG, ADGRE3, TLR2, LRRIQ3, BPI, POLE, ADAM22, FLNC, CDC20B, SUCLG2, GIPC1, ZNF83, ADAMTS14, HRNR, SPATA31D1, DHRS4L2, FCER2, SNAPC1, SEMA3C, SUPT20HL1, LY6G5B, XKR6, MUC16, PCLO, OR2L2, RBFOX3, ZNF33A, TRIM6, OR2B6, TMEM50A, KRTAP4-4, IL4I1, SERPINH1, SNAP29, KIAA0825, CFAP43, NCOA3, ALDH3B2, ESX1, AGXT, TENM4, FANCI, KRTAP9-2, BTN3A2, ABCB9, SETBP1, PITPNM2, HELZ2, RBMXL3, MUC2, CHRNA6, MPPE1, KNDC1, MROH7, OGFR, ODF1, PLEC, IPO4, NCOA6, ADGRA3, KRTAP4-7, GGA3, ACADS, TMCO4, OR4K13, OR13C5, RIC3, SHOC1, BCL2, ESPNL, LGALSL, SALL2, KRTAP1-3, NEK1, POTEH, IFNGR1, PSORS1C2, ACAN, ASAP2, SULT2B1, MYH4, KRT79, ARHGEF40, KRTAP4-9, PRB4, KCNS1, OR6C2, ATXN1, ACO1, ARHGEF37, S1PR5, REST, SPDEF, BST2, STEAP3, KLKB1, ATP8A2, JHY, SEMA4G, GGH, AOC1, OR51E1, QRICH2, H6PD, PLEK2, TNFRSF19, WNT10A, CAPS2, RGP1, OR4A5, PHIP, SGSM1, PABPC4, TRPM7, SIGLEC1, CHGB, KIR3DL1, PDE3A, ANKMY1, BNIP5, IGSF23, TMEM247, CLK1, ASXL3, FAM20C, KLHL30, TRIM56, PLEKHG2, TRARG1, SPDYE6, ABCC1, TRPV4, MICB, ALMS1, FBRSL1, TUBGCP3, SCRIB, C5AR2, HOGA1, LAMA3, ILDR2, MST1R, NEB, INTS1, ILF3, GREB1, POM121, CUBN, ATP10B, EPCAM, OR5W2, PPP1R26, ALPK3, LCN12, SETD5, OR5L2, TUBB2B, PXDNL, ZCWPW1, SCUBE1, INPP4B, PRAM1, NOL11, TENT5A, ZNF479, TRABD2B, LRRC56, ADAMTS2, PRH2, SESN2, PROSER3, SERPINE1
Column: can-22-2224_table_s8_suppst8.xlsx-RCC104_somatic_snv_annovar_hg19-GeneName
Caption: SNV was detected by whole-exome sequencing of 19 ccRCC samples  Click here for additional data file

Genes (403): AQP12B, KIF21B, ZNF600, TNP2, LPA, ELFN2, SHC4, ACTN2, ZDHHC11, HLA-DQA2, MFAP1, CFAP91, MFSD6L, GPR158, GLOD4, C7, TGFBR3, SLC35G5, ZNF804B, KHDC3L, OR1L3, FGFR4, MAGI1, ABCA6, CTSO, UNC13D, C2orf69, ZNF207, PSMG2, MTCL1, COL6A3, STOX2, FCER1A, ECEL1, SIGLEC10, MICA, ACAP1, AGXT, DOCK8, TAS2R7, PCDHA12, SFTPA1, PRDM9, HIRIP3, RWDD2B, PCDHB2, TCFL5, ZDHHC8, CCDC102B, CMYA5, ADAM28, ZNF479, CDK17, HIVEP1, CLEC4C, NDUFAB1, MIP, SYNE1, PRB4, TAS2R10, SLC36A1, PIGN, NQO1, PRAMEF12, TICRR, MAP10, CGREF1, ZNF366, CLGN, PRMT1, MET, POU3F1, NCF1, HAUS5, COG6, DRC7, SLC6A13, PTAFR, HLA-F, SPATA17, TGM3, NINL, OXSR1, EQTN, AHI1, CFAP20DC, TRAPPC11, BOP1, C16orf96, SLC30A8, TEX38, ACSM2B, ASPRV1, TMPRSS13, ADNP, DEFB126, ESX1, GNA14, RTP1, CLEC18C, ANAPC1, DMKN, ZBTB25, LYSMD1, TPGS1, IL36R, SSH3, SLC2A2, CAPN13, CNOT12, SYNPO2, POTEG, OR2L3, OR10W1, GOLIM4, MAP7D1, REM1, BTLA, MYBBP1A, LMF2, SFTPD, NDUFA3, RP1L1, ZKSCAN4, KLF4, PDPN, WDR62, ALDH3B2, GPRC5A, PCDHB5, DMPK, MAP4, ENGASE, TYW3, DYTN, GGA3, UCKL1, KLK2, LALBA, COL5A1, RRBP1, ITPKA, CFAP44, KIF25, INPPL1, CEP43, AKAP9, KRT1, ACAN, ZNF134, F12, NEB, SCOC, KRTAP4-5, EFCAB13, KRTAP4-7, GRID2IP, HTR3C, HTR2A, CCDC157, MICALL2, GLI3, TRIM9, PTCD3, RNASET2, PCK2, APOB, DLST, TCHH, VWDE, KIAA1217, ANKRD36B, SLC26A2, CIC, PKD1L1, ZNF808, MAN2A1, HTR7, BICDL1, LOXHD1, SBF1, TMED3, PCDHGA2, RNF151, APLP2, PPIAL4G, FANCG, MINDY4, SIGLEC12, KCNT1, DGCR8, NCOA6, BCL9L, PBXIP1, SMPD4, PRAMEF1, TSPYL6, SLC15A5, TFIP11, TRA2A, TRPM1, RBMXL3, TPR, TMEM247, SNX31, SLC44A3, TTN, TXK, NCCRP1, CDC50B, IRX6, MAN2B2, LEF1, RHBDF2, ZNF469, ZNF440, ALDH7A1, ZNF439, KRT31, ZNF549, SARDH, ASAP2, RPS6KC1, FBN3, NRG1, ZFYVE27, SEMA4G, PSG9, NPHS1, RHD, NRG2, ARID5B, PSG6, SERPINE3, SIPA1L3, PIEZO2, ZNF536, DMBT1, KRT7, ZNF225, PTDSS1, CHADL, PKD1, DENND3, KRTAP9-2, LY6H, ISX, LTBP3, TGM5, KIAA0040, SLC33A1, ADAMTS15, ATXN1L, GOLGA6L1, NMNAT1, TSPAN32, PRH2, MUC12, DNAAF2, SLC43A1, LGALS2, DEFB129, RNF133, HOOK3, RGS9, CES5A, UQCRHL, ACAD9, KRT33A, USP30, FNIP2, POLG, OBSL1, ZNF705A, IFT43, ZNF324, F2RL3, FUCA1, FBXW10, IGFN1, DDIAS, SAXO5, IDO1, OBSCN, OR2J3, GGH, TLR6, MUTYH, DOCK5, KLHDC4, ZCCHC9, DNAH10, OR2M5, TRIM56, MAP3K7CL, SLC16A10, UMODL1, ZNF497, RYR2, CFB, HOOK1, COMT, MAPK12, NAV3, PER3, DRD5, HUS1B, SYCP2L, DISP2, ROPN1B, KIAA1549L, MOCS2, ZZZ3, HEATR5A, WDR72, TSC22D1, KIR3DL2, GEMIN4, LRRTM1, LAMP1, PSME4, HLA-C, TEKT5, COL6A2, XIRP2, OGFR, OVOL2, TNFRSF1B, MYRIP, OR6B2, ARHGEF37, POTEH, FGFRL1, ATP13A5, CEP152, C2, IQCF6, XDH, BPI, TEKTIP1, ZNF587B, REV1, COL18A1, VHL, ZNF331, ZNF652, REG3A, SYT14, LRP2, DNAJC13, PI4K2A, OR1L1, PRAMEF4, CCDC62, STAB2, ARID4A, ZNF567, AOX1, TIFAB, PPFIBP1, ZSWIM4, CLEC4M, DMGDH, PRTN3, LAMA4, GLI1, SFRP5, NRAP, RUSF1, TRPM7, ARL5A, ADGRA3, ENTPD3, TAS2R9, SPOP, SLC6A2, MARF1, TYW1, SLC6A20, MESP2, WWC1, EYS, KMT2B, ATG16L2, BEST3, NFX1, SLC10A5, CMPK2, TRIM47, PCDHGA4, GCNA, TSKU, BCL2, MAPKAPK3, LMO7, PTPRH, CGN, CUBN, BTBD8, FAM120B, KAT6B, KCNJ1, ARL13B
Column: can-22-2224_table_s8_suppst8.xlsx-RCC106_somatic_snv_annovar_hg19-GeneName
Caption: SNV was detected by whole-exome sequencing of 19 ccRCC samples  Click here for additional data file

Genes (351): ASCL4, ABCG8, TUBB2B, OR4N2, IRX2, TLN2, PSG9, FBXW10, WDR87, OBSL1, KAT5, IFT140, QSER1, ADGRA3, DENND10, EGFL8, DUSP1, MYH15, KLF1, POU2AF1, OR5M3, C8orf33, POM121, PPP1R3G, BTNL2, NPHS1, HIP1R, KIF1B, DUOX2, PCDHGA3, RAD23A, TRERF1, ABCG5, REST, EP300, ZNF439, AUTS2, SNX32, DDX11, ZNF571, RALGAPB, SPP2, ITGA11, ANKRD31, TM9SF4, HSF1, STK36, ADGRA2, GPR148, ECH1, TMEM247, DUSP22, PRSS1, SEC14L3, HLA-A, CYP3A5, RSPH6A, LRIG2, OR5D18, RHAG, SIDT2, DNTTIP2, MAMDC4, SSH3, MMP21, TMEM204, COA1, MAPK4, LRRN3, FBRSL1, VWA5B1, USH2A, RBMXL3, MZF1, CPEB2, ITIH4, B9D1, IZUMO3, MUC21, ZGRF1, TMEM70, PSG6, PPP1R12B, ZNF404, RGPD3, EXOC4, SLC28A2, ACSM4, PRKCB, VCX3A, STK11IP, CEP350, LPA, POLQ, PRSS57, CAPN13, ALMS1, NCKAP5, SLC41A2, SLX4, ALG9, BRME1, ENPP2, FARP2, FAM13C, TMPRSS13, CIMIP2A, CEP152, ARAP1, FCRL3, MOCOS, ASB18, CALHM1, PER3, CIDEB, XIRP2, TSTD3P, ACTN2, BAIAP2L2, RLF, SEMA3F, CFAP46, ALPP, MUC16, APOB, TPTE2, MPL, MROH2A, SLC6A13, LSG1, ANK3, KCNG4, OR5I1, FBXL18, OR51E1, SIK1, ATG16L2, EEIG2, ECEL1, RNF17, IGFBP3, POTEG, CIMAP2, RXFP4, ZNF273, LILRA5, SCFD2, DUSP21, THADA, ZNG1A, KIRREL2, RBM20, RASSF8, CDC14B, LIAT1, POLG, CDC42BPG, MISP, PIP4K2C, PRRC2C, ZNF638, SHISA6, FHOD1, OTOA, ATP1A4, BLM, PPIAL4G, TEKT3, PKD1L2, UBXN11, CELA1, COG2, CDCA2, SLC19A3, OR5D14, ESX1, SH2D3A, ILKAP, BNC2, FAT3, MYO5B, LZTS2, CDRT15, ZNF230, MTUS2, ITIH2, NRG1, NPIPB5, NCAN, MINAR2, ARHGEF17, ZNF541, PRNP, BRD10, VIM, PCF11, OR5L1, PUM3, FFAR3, PTPRR, MAP1A, ASAP3, ACAD11, CMYA5, DOCK4, MYH6, NEU3, TRAPPC11, C1QTNF8, PLA2G15, MSMO1, FGF23, FHOD3, NOTCH4, GABBR2, TGFBR3, OR52I1, ARHGAP19, UTRN, EME2, CYP2C8, FLNC, DNAH11, ODF1, CUEDC1, SLC29A3, SLC7A11, CEMIP, KAT6B, MGA, FBN3, CLIC3, OR4C46, SEMA3C, PRAMEF17, ZNF536, OR5W2, TIGD4, RPS24, TAS1R2, ZNF346, CFTR, FUT6, NAV1, KRT3, METTL25B, CPQ, CFAP91, EDDM3B, EXD2, TRPM2, POTEJ, ACSM5, APOE, LACRT, TNS1, DUOXA1, PRB1, NELL1, TTC27, AKAP11, DYNC2H1, TDRD1, ARNT, ERVMER34-1, HUS1B, XDH, SLC41A1, HLX, AQP12A, PYGO2, OR5F1, DQX1, PITPNM1, CARD14, OR51B5, MELTF, OR5AR1, OR4A5, ACOT4, ZNF469, SPATA31A6, TEX15, BMP8B, ARPC1B, ZBTB38, MANSC1, GLYAT, DCAF16, COG8, PIEZO2, MUC6, CDH16, OR6C70, DMPK, DLAT, OR5L2, DNAH14, EXOC3, ZNF440, ABCB5, DGKH, MAP2, PRAMEF2, OR2AP1, OR51E2, GZMM, TBXAS1, SLC22A16, MAZ, YLPM1, ZNFX1, GOLGA6L1, ENDOD1, PRH2, RFX3, NEDD9, JHY, IGSF22, TMTC1, ADRB2, AOX1, PPP1R3B, ZNF790, DACT2, GOLGA8M, STARD9, SHC4, NPR1, OTOF, CAMTA2, IVL, TMC2, CPAP, OR1M1, FREM1, CHPF2, SGK2, DDIAS, ALK, TSPOAP1, NCF1, PHLPP1, CXCR1, EPG5, NLRP7, PCDHA11, STIL, KIAA0825, PTTG1IP, TYSND1
Column: can-22-2224_table_s8_suppst8.xlsx-RCC112_somatic_snv_annovar_hg19-GeneName
Caption: SNV was detected by whole-exome sequencing of 19 ccRCC samples  Click here for additional data file

Genes (387): ROS1, DISP2, MEGF11, HIVEP3, TIE1, ASPM, FASN, PRX, SLC15A1, ALPK1, IQCB1, CSMD2, CENPL, CLTC, C7, ZNF398, PRH2, OR4D6, PPIAL4G, KL, ATG4B, RTL10, BKGD, ADCK5, SPMAP2, KRTAP4-7, DGKZ, NEBL, PIEZO2, MAST4, KRTAP4-9, TNKS, AXDND1, CHID1, SHC4, LRRC37B, ZNF319, C16orf96, MUCL3, TENM2, LGSN, ADGRG3, KIF25, PGAM2, ADGRL1, IGDCC3, CHPT1, CYP2B6, PIK3CG, ADGRA3, IL17RC, HLA-A, MMP10, CDC42BPA, RP1L1, ALPG, RXFP4, CACNA1C, BPNT1, ODAD1, SMARCA4, PYGB, PSG9, AKAP11, PRDM5, RBMXL3, GALC, ARHGAP29, ETFA, ISM1, KRTAP4-11, RSPO1, MUC4, MUC16, TMEM132B, RAMP3, DAAM2, BNIP5, FAM174B, HLA-DOA, LMO7, MRPL16, CLDN7, PADI1, PLEKHA8, ARAP1, HSD17B7, PDXDC1, C16orf46, OR4D10, GNA15, TRIM21, FLG, RAB3GAP2, CDH4, ARHGEF37, B4GALNT2, PAXIP1, PHF3, TACC2, MUC12, ABT1, TFR2, SLC15A5, YBX2, AGRN, SH2B1, ZNF804A, CLRN1, HDC, AKAP3, CLIC6, PCDHA7, VHL, ZNF479, KRTAP4-8, ASIP, CEP152, MAP2K2, DOCK5, MLYCD, CXCR1, INTS13, ZNF304, SIGLEC6, CLPTM1L, LPA, APOBEC3B, APOBEC4, SIRPB1, RFFL, PSG11, TFIP11, DNAH6, TTN, COL5A1, DCHS1, MAP7, ZNF862, GAB2, IL33R, MYH7B, USP20, NAV3, DNAH1, HACL2, IDE, CEL, FNIP1, CGREF1, HELZ2, WASHC2C, KRTAP5-8, PHLDB2, AHNAK2, LRRK2, KCNB1, LMAN2, LRP1, CHPF, NCOA6, ABCA13, CHD6, KCNG4, PSG2, ST6GALNAC5, PIWIL1, MAP1A, KRTAP19-1, SPATA31C2, CELSR3, BUD13, GJB4, KIF7, FAM120B, MAGI2, PEX6, ALDH5A1, ADRA1D, ATP10B, UCP1, PCDHB6, KCNS1, HLA-DQA2, ACIN1, XXYLT1, HAX1, CCDC74B, ATMIN, TGFBRAP1, DMKN, MAP1B, CA1, CCHCR1, KCNU1, TRABD2A, KRT86, FREM3, ZNF175, PSMC3, TMEM168, LGALS9C, C19orf12, RYR2, MROH2B, AP1G2, ATG14, SPATA31D1, KLC1, OR5W2, CUBN, ZCWPW1, PIEZO1, IRF5, POTEH, ITGA9, ESX1, RRBP1, WDR64, TPTE, TMPRSS13, RBM15, KIAA0040, B4GALNT3, MCEMP1, KLF12, COL2A1, COL20A1, OBSCN, TEKT4, ATP10D, CENPF, KATNIP, PCDHB5, FCRL3, TNRC6B, SELP, TSPAN32, PCDHA4, MTSS1, EVPL, MUC2, OR5T3, ADGRB1, LILRA6, HYAL1, ARHGAP9, DLEU7, PER3, CCDC122, DPH6, LDAH, MFN1, RALGPS1, KRT36, CAND2, ALCAM, TET1, SHCBP1L, NACAD, FAT4, NTN5, GLT8D2, COL27A1, COL9A3, ANKRD36B, GPR179, LATS2, ZNHIT2, TMEM247, SETD6, PCDHB14, TMC3, ATM, KRT3, ZBTB8B, C6, DNAH12, PSMG2, ZNF469, CDR2, ADD1, KRT1, OR2M5, AGAP6, CCT6A, OR5AR1, PRAMEF17, KAT6B, NDST3, CEP162, SLC23A1, SMAD6, HLTF, OR5A1, MYOCD, LRRK1, NCKAP5, ZKSCAN2, ANO10, ASH1L, CNTN3, PTPRD, ABRA, GPRIN2, SORBS3, ACAN, TCERG1L, MVP, ACTN2, CLPS, PPHLN1, CSNK1A1L, DLG1, COL6A3, OSCP1, SPEN, SYNE1, PRAMEF4, ZFAT, NCOR2, PCNT, TUBB8, PCDHB2, KIRREL2, SLC38A8, ZXDB, LEMD1, DDX10, CD24, DMAC2L, RBM19, ZNF705A, CALHM6, IGFN1, FAT3, MTCL1, ADAM22, BTN2A1, C1QTNF9, ARID2, APOH, POLR3E, NCAM1, ZSCAN22, ZNF541, RAET1L, RANBP17, PLXNC1, EPHB4, PRSS1, FRMD1, DKK2, TRIM7, MICA, PCDHA1, LRTM3, GPR142, SLC6A14, GEM, DNAAF1, PLAAT3, RUBCNL, WNK1, ZNF225, TRAPPC9, GABBR2, ART1, HIP1R, DCANP1, GRID1, FCGR2B, PRUNE1, DNTT, NBEAL1, RIOK1, C2CD3, TRIM17, RAVER1, NUP205, LRRC31, CRYBG2, APOL6, TRIM22, TRIM5, IQSEC3, C3orf70
Column: can-22-2224_table_s8_suppst8.xlsx-RCC113_somatic_snv_annovar_hg19-GeneName
Caption: SNV was detected by whole-exome sequencing of 19 ccRCC samples  Click here for additional data file

Genes (371): SFMBT1, PDE6B, SMARCE1, KRTAP4-9, FAM120B, CCKAR, TM7SF3, PRH2, TAS1R2, OR2T12, MICALL2, SERINC2, OXCT1, IGFN1, SNCAIP, HSF1, OGFR, HLA-C, ADGRF3, SIAE, PEAR1, NCOA6, CEP152, WASF3, PROC, ZFYVE26, CAMTA1, FCGRT, PSG11, AOX1, LOXHD1, HSD17B7, CCDC28A, C5AR2, MIOS, CCDC116, SBF1, SPECC1L, KLHL30, ASB10, FRMPD4, SACK1H, SURF2, LTB4R2, ZFHX3, PLCH2, CFAP61, OXCT2, ITGA9, TEX14, DHRS1, CUBN, PCDHB10, COL6A3, FRYL, CYP2A7, TAAR6, MAP10, ST6GALNAC5, PRSS41, ADAMTSL4, OR1L1, LCN12, POLR3B, CCNYL1, CLCNKB, TVP23C, ADGRG2, DRC12, TTN, SERAC1, ITSN2, CDH23, ACAN, SERPINA9, ZNF175, MYLK2, OR2M5, NLRP8, IVL, KRT6A, BTLA, ALDH3B2, MAP7D1, SH3PXD2A, LYSMD2, USP32, HSPA12B, SLC5A8, TRMT11, UBXN11, APBA2, SWT1, OTOG, PRSS21, RDH13, CTSV, LPAR5, ABCA4, VAT1L, PRLR, EXD1, PTPN23, PRAMEF17, PPIAL4G, EPN3, LAMA5, ISG20L2, HTR3A, RNF34, MICAL3, ULBP1, ZNF559, GLG1, DCTN4, TMEM247, LRFN3, BRD10, CCDC74A, PRAMEF4, IFNGR1, UBAP2, SMAP2, PCDHA12, GUCY2C, AP1M2, OR2AG1, PTPN12, SLC1A6, ABCC6, FRAS1, KRTAP9-2, DEFA4, ABCC1, USH2A, LRP4, LDAH, SLC30A8, GLI1, ARHGAP19, PTPRD, GDF5, CEACAM20, ACSM5, OR4N2, ACP4, SPATA6L, MEFV, HYDIN, OTUD5, ITIH5, GNAS, PTGES2, CYP2B6, CFAP263, FARP2, MSLN, PRKAG3, ZNF571, SLC6A2, NRN1L, TET1, PDE4D, SMPD4, PLEKHG5, COPS9, ZNF469, POTEG, OAF, LIMD1, RRBP1, SNRNP70, CDK13, PPP1R3B, GOLGA8J, CSTL1, NEB, KRT79, MUC15, EFHC2, PCDHB5, SLC22A16, EPHA10, COL5A3, MAST2, IL12RB1, MARK1, OR13A1, PCF11, ALDH7A1, CUL7, IPPK, LBP, CARD14, KPRP, KIRREL1, PSG6, PSMD7, NRG1, AOC1, MFHAS1, PSG2, IFT140, NOL8, NCKAP5, THYN1, COL23A1, PCDHA8, OR4M2, OR4C6, FOXS1, CFTR, IFNA21, DNAH3, PIEZO2, ADGRA3, SHC4, AHNAK2, CMYA5, OSMR, TSPAN11, ACBD4, OPN3, TBC1D31, PIEZO1, NBPF8, ITIH3, TARM1, ALG9, TUBGCP3, OSGIN1, BLM, TRIM31, FDFT1, SLC15A5, TMEM168, ERBIN, ATG2A, TRPC4AP, SSTR3, COL4A4, TPCN2, DNAH14, ZNF385B, DCHS2, ARAP1, KRTAP4-3, USP21, USP18, ZNF705A, GKN1, SMPD3, WSB2, CBX2, EXOSC8, NDUFS2, PDHA1, LGR5, ATP11A, ZNF474, RNF17, SPTBN5, OR2B6, CYP11B1, TOR1AIP1, DLG3, CCDC74B, ACSBG1, TMEM204, CRYBG2, TRPC3, ANKRD62, IREB2, RLF, UBE3C, CHSY3, MYH10, KIRREL2, SLC18A1, PZP, TBXAS1, DEFB126, SRMS, TRAPPC11, DNAH9, DNAJC30, RESF1, FAM107B, CCDC40, ANO4, CLEC4M, MUCL3, ENAM, IL34, BFSP2, LYSMD1, HELZ2, LSS, PCDHB2, KATNB1, DMP1, BAG3, TMEM117, GLB1L, ABCB8, ADAMTS9, CYP3A5, PARD3B, DKK2, LAMA3, CHTF18, PLEKHB2, F5, HSD17B12, POTEC, HRG, EZR, ERAP2, ZBBX, TP53TG5, PSMG2, DEFB129, SPTBN1, ZNF277, WDR87, OMD, ATG16L2, VPS53, MYO10, FOXD4, ARPC1B, IGDCC3, PPFIBP1, SPATA20, ESX1, PLD1, WWOX, ELK3, TLR5, STKLD1, PRR30, TBC1D30, OBSCN, OR3A1, TLR6, SNAPC1, SULT2B1, ANKRD9, TPTE2, TAS1R1, SEZ6L, PRDM2, TCTN3, NBPF10, RBMXL3, ENTPD1, BRCA2, NUP153, NAV3, FSIP2, ZNF600, RNF151, ZMYM5, OR1L3, OR2L2, LRRD1, TG, SIGLEC12, TULP2, SVEP1, KRTAP1-3
Column: can-22-2224_table_s8_suppst8.xlsx-RCC114_somatic_snv_annovar_hg19-GeneName
Caption: SNV was detected by whole-exome sequencing of 19 ccRCC samples  Click here for additional data file

Genes (428): EME2, MCF2, DNAH11, FBXO21, ASB16, OR51S1, PPARA, PIGF, ABCC12, EPS15, YY1AP1, NRN1L, SERPINA9, EIPR1, APBA2, LAMA4, UQCRC1, OR4A5, RTN3, LMO7, VCX, LAMA5, MTCL1, TMEM109, RBM46, KRT12, LEKR1, FBXL12, HAT1, CRELD2, TMEM247, HDC, GGH, RHBG, PPIAL4G, IFT140, ZNF398, HEY1, OR5L2, PSG11, KDM5A, ZNF213, PRR30, SPATA31C1, KIF25, ZNF761, FCRL3, MFSD6L, ARHGAP27, ABHD2, SCGB3A2, FAM186A, DNAJC22, BAK1, AKR7A3, CNGA3, ZNF479, KLHL40, SCAF11, TFPI2, ERV3-1, DCHS2, TACC2, VHL, ZNF844, PDE3B, HIF1A, ATP1A4, SOWAHC, CEP350, KRTAP27-1, VCAN, OBSCN, GDAP1L1, ATXN1, OCA2, IARS2, CMTR1, EBF3, KRTAP26-1, KAT6B, PAX8, NCAPD2, RTL1, BTLA, GOLGA6L1, OR2T27, LY6G5B, ADAMTS9, MUC2, SCUBE3, AFTPH, NEURL4, NEDD4, AVPI1, ZNF469, KISS1, E2F8, TMPRSS13, OR5F1, TMEM204, TMEM168, ZBTB35, MAGEL2, PYGO2, DST, HP1BP3, SYNE2, ACAN, APOA5, TMEM125, VPS13C, BCAR1, HSF4, OR11A1, AHNAK2, CCDC180, ZNF543, CCDC142, ARHGEF28, CYP2A7, GPRIN3, LMBRD1, OR10H5, FOXN4, ZFYVE26, IFT54, NOCT, PRTN3, ZGRF1, SPTA1, ITGB4, DHFR2, MOCOS, KCNG4, MGAM, PRODH, FSIP2, SLIT3, COBLL1, MSANTD2, FOCAD, ZNF28, KRT16, SLC36A4, ARAP2, EFCC1, LIAT1, ECH1, ZNF175, AMZ1, PDZRN3, TMEM102, CGREF1, ATP10B, MUC16, CAPN14, EFCAB5, MPI, DPP6, KIF1B, TRAPPC14, PCDHA13, PSG2, SUCLA2, HS3ST6, PTTG1IP, DNAH6, ARAP1, WDR87, GLI1, ESX1, TMEM131, SAMD1, TNC, COL10A1, TET2, GOLGA8O, SLC4A1, TNFRSF21, IL17RA, OGDH, ROCK1, SLC10A7, PCDHGA5, PER3, CEP57, MAN2A1, GLIS3, PARVB, USH2A, OSTC, HEATR6, ZNF257, TEX14, CELA1, HAO2, MRPL16, VCL, GAS2L1, WNK1, AP1G2, LY6G6F, MESP2, SCG3, ZMYND11, MTMR4, UBAC1, ERAP2, OR1D2, CXCR2, RAB3GAP2, AGXT2, EYS, ZNF80, NLRP8, MICA, KRT1, ACSM5, KRTAP5-8, CFAP251, EGF, DNAH7, TM9SF4, NAT1, SEMA6D, TEKT1, GRIN3A, PCDHAC1, NLRP2, ZNF567, OR2C1, BTN3A2, DNAH3, LRRFIP1, ATP10D, MYO3A, MMS19, CYP2C18, PRSS38, F5, PPP1R3G, SHCBP1, TENM4, GCKR, KIF6, RABGAP1, LIMK1, LGR5, UPK2, TAS2R46, SIGLEC12, PWP1, LRRC37A3, OR6C74, KNSTRN, EFCAB9, BPNT1, PGD, DAZAP2, SETX, UVSSA, BPI, VCX3B, ZNF440, RAD50, PSG9, CCT6A, NEIL3, UTP20, NADK2, ARMC5, ACADVL, PRPF8, PPFIBP1, ZNF276, VPS18, USP20, KRT33A, PKHD1L1, SORT1, EPHA3, SPHKAP, PTPRD, AUTS2, FLYWCH1, EPCAM, ANKRD18B, OR2T3, KCNK10, MVP, ALG2, MICAL2, SLC9A3, CENPQ, GDF9, TEX261, TUBB8, CLEC18B, ANAPC1, PLEKHG5, PMPCB, RP1L1, ADAMTS20, CWH43, IFNA21, RSAD2, AQP12B, NFIA, LBP, CYP2C19, MUCL3, IRX6, ITGA2, ZNF790, SRCIN1, KCNH4, ERICH6, SOAT2, PRH2, KIAA0825, ELP1, C1QTNF9, CLEC4F, ATF6B, N4BP1, LCLAT1, NLRP9, KIRREL2, ACO1, FAAP24, NHSL3, APOBEC4, FAM20C, P3H1, ATP6V1E1, ANKRD22, TSPOAP1, USP17L8, PCK2, TPD52L3, FREM3, RORB, FCGBP, SIRT5, SLC38A10, DDX56, SMTNL1, PI4KA, NOC2L, CABP5, QPCT, DIP2B, GAD1, FYCO1, RBMXL3, CYP2B6, AKR7A2, PRR23A, GGA3, ADAMTS2, NAV3, IL4R, CENPE, AKAP17A, HLA-DQA2, HLA-A, FBN3, ARSD, HAL, CC2D2A, KCNQ3, OGFR, NUP93, DHRS1, KRTAP24-1, MMP24, QRICH2, CRISPLD1, ANKRD11, CYP26B1, ANKRD36B, POTEG, OR5AR1, NHLRC2, KIAA1217, TRIM22, DNLZ, CFAP95, ATMIN, SLC23A3, FLT3, KRT4, OR5L1, PIP5K1B, OR5I1, WNT4, IVL, RFXANK, MICAL1, FCAR, HTR3A, CD24, SETD2, RALGPS1, NEBL, COLGALT1, FDFT1, STAB2, SIGLEC6, OR5W2, CAMTA2, TLR6, OR51Q1, IRF5, HTN1, NRG2, MTHFD2L, KIF21A, CALML4, LILRA1, PANK1, IQCH, OR5D14, OSBPL5, FHDC1, OR4D9, ARHGAP24
Column: can-22-2224_table_s8_suppst8.xlsx-RCC115_somatic_snv_annovar_hg19-GeneName
Caption: SNV was detected by whole-exome sequencing of 19 ccRCC samples  Click here for additional data file

Genes (468): OR2T4, TCHH, RIOK1, FAM174B, RAB39A, DCBLD2, ARID5B, FUS, CDRT15, HYDIN, ADAM17, CGREF1, KRT36, PCDH7, OR5T3, THAP7, SMG9, EIF4G1, NPHS2, DCP2, SON, PXDNL, USE1, LDB3, DOK1, USP43, OR11A1, OBSL1, LRTM3, TMEM132E, CASQ2, CHIT1, NIBAN2, NXPH3, LCT, HELZ2, PREX2, HDC, GMPPA, UBAP2, FOCAD, COG3, MS4A12, TMPRSS13, SLC35G5, ZNF407, CATSPERB, SVEP1, VCX3B, PDZD2, SH2D3A, CDCA5, MUC20, STXBP5L, IL12RB1, PLEK2, KIAA1586, CAPN15, RAD54L, PLAA, HLA-A, DNAH5, PCNX2, PCDHA10, KRT17, BST2, KMT2D, CEP152, ERLN, PSAPL1, ROPN1B, YLPM1, LAMA5, CRTC1, IFI44L, DDR2, MAN2A1, ZNF442, NLRP11, POM121L2, DPYSL4, JAK1, TG, CAMKK2, PWP1, SH3RF3, ATP13A1, PCDHB2, OR5B3, CFAP58, CYP2B6, PRAMEF4, TRIM29, CLMN, PSG9, CATSPER2, SNAPC4, RBM4B, LRP1, ZNF169, CASP8AP2, BTLA, DHX40, GALC, GFY, PRR14L, OR5H1, MYO3A, GPRIN2, FTCD, NOTCH1, PCK2, RASSF5, PPP1R9A, ZXDB, LSG1, CFAP44, TACR2, MLYCD, GOLGA8J, ZNF230, PRSS3, PROKR2, PRB2, OR6C3, ZFYVE16, FAM120B, ZNF853, ANAPC1, CEP126, LYPD5, HYAL1, ARAP1, ZKSCAN8, CFAP263, POLR2B, ZBTB10, OR2M5, CFAP65, HSPA12A, SULT2B1, HHLA1, MLPH, RAB27A, STK11, IFNL2, AGBL2, DNAH11, NCF1, GSR, YIPF4, YOD1, CDC37, ZNF33A, ADCY2, AGAP1, CPB1, SHC4, ZSCAN5B, CFHR5, CNGB1, TFG, ANKFN1, WRN, OR51A4, EPAS1, SLC15A3, PHOSPHO1, HLA-DQA2, ACAP2, RAD9B, OTOA, OR3A3, TMPRSS9, GRK7, OR4N4, ARFIP1, NPIPB6, ADAM28, KRT14, YARS1, RLBP1, ZNF285, CTSA, IGFN1, GPR137B, ADCY3, FBLN1, IRF2BP1, TSPAN11, AK9, NEO1, OR4F5, PLA2G3, TES, GPR142, OR8G5, P2RY13, POTEC, PTAFR, IRX4, SH3GLB2, ACTL7A, PCDHA2, C12orf76, TRPM7, ALDH16A1, ACP4, TSPAN19, ADAMDEC1, UTP20, CAPN10, ADGRB2, PTPRN2, PPIAL4G, PCDHA11, CUL7, PRB1, IARS2, COL4A2, COL27A1, GRIN2C, SLCO1B1, PCDHB3, DYNC1H1, CUBN, ZNF19, UMOD, OR4F6, ADCYAP1R1, MYC, ANKAR, URAD, DOP1B, FOXD4, SHE, KLHL32, POTEE, CCDC116, TNRC18, DIP2B, CFAP221, LCP1, WHRN, DNAH8, C1RL, ALDH3B2, NCKAP5, VWA5B1, PLCB2, TP53, OR1N2, CNTROB, CMPK2, FCRL6, LONP1, ARHGEF3, TMCO4, OGFR, SLC9A4, BOC, MSH3, MAP2, HYAL4, TTC22, TLR5, CDK13, MYOF, RASSF10, IRS2, ALDH5A1, OR5B2, H1-2, MUC2, NUP62, GBF1, TNRC6A, SEMA5B, CCHCR1, PDZK1IP1, UBXN11, SUGP2, ZNF878, DACT2, NGEF, IGSF5, ANKRD26, GLYAT, FARP2, PRICKLE4, RNF133, KLHDC10, AMPH, TUBB8, ARHGAP19, EGR2, KRTAP17-1, RRP15, AMOTL2, CILP, ZNF83, FSIP2, FCAR, ITGA9, PRR30, DNAH6, MKI67, COL18A1, XPO4, KRTAP4-8, NPL, DYNAP, ZSCAN31, TTF2, ZNF217, LMAN1L, QRSL1, FAT3, ZFAT, ITGA11, PPFIBP1, TRPV4, BLOC1S2, KIT, FHAD1, C8orf74, PKD2L1, ZNF142, N4BP1, BBS1, PRICKLE1, ABCA13, LHX8, PKNOX1, ZNF705A, LENG1, MROH9, OTUD6A, CCDC27, GJC2, CD24, SEMA4B, GPRC5A, BAZ1A, PREX1, FBXW10, SULT1C2, WDFY4, TBC1D2, HJURP, GPNMB, PPARG, MS4A4A, CTNND1, CHSY1, DLX6, RNF6, MUC12, LRRIQ4, DOCK2, PRH2, PCDHB4, OR10C1, TCIRG1, SYCP2L, FYTTD1, CST5, B4GALNT3, CFAP210, KIF16B, CLEC18B, TBX4, BTG4, SUPT20HL1, ZNF786, L1TD1, RBMXL3, GPR37L1, PRR23A, LPAR5, DNAH17, ZNF479, KALRN, RFC1, SYCP2, DHX35, HIP1, PTPRB, SIGLEC12, PHRF1, CWF19L1, C19orf12, MTX1, RYR2, CELA3B, LRRC37B, PRKG2, ABCC12, BID, MRPL16, SCYL2, CPN2, CPEB2, RGPD3, RADIL, SDHA, GRIN3B, NEFM, TRIO, TEX14, FAT1, SELP, COL15A1, OR2L8, CGRRF1, RNF126, DNMT1, CACNA1S, GPR135, PNMA8B, MANSC1, SEZ6L, ZNF512, KRT7, MUCL3, ANGPTL7, TENM2, MYH7, KATNAL2, OR4C12, SIPA1, OTUB2, NUP43, CREB5, ACTL6B, COG2, BNC2, SMC1B, ZNF277, CNBD1, ADNP2, CES5A, PER3, KRTAP5-8, TSPOAP1, DLEC1, TEAD2, FLG, POTEH, KRT25, IQGAP1, PRB4, ACAN, KL, OXCT2, OR2T3, FCGBP, NLRP10, SERPINE1, HMG20B, ATP1A4, AHNAK2, CTAGE1, TPR, PDE2A, APOF, LRP10, BAK1
Column: can-22-2224_table_s8_suppst8.xlsx-RCC116_somatic_snv_annovar_hg19-GeneName
Caption: SNV was detected by whole-exome sequencing of 19 ccRCC samples  Click here for additional data file

Paper: PMC9978887 (part 2 of 4)
